Gene lists read by software from the paper's tables and supplementary files (Rummagene). Names were converted to human gene symbols, whatever the organism studied; row order is not kept.

Genes (5): INF2 LAMB2 NUP107 NUP93 WT1
Column: 41598_2021_91520_MOESM1_ESM.docx-0-Supplementary_Table_1_Pathogenic_mutations_in_FSGS_SRNS_associated_genes_identified_in_this_study_1
Caption: Pathogenic mutations identified in patients with genetic FSGS (patient numbers **1**)  Supplementary Information

Genes (62): ACTN4 ANKFY1 ANLN ARHGAP24 ARHGDIA AVIL CD151 CD2AP COL4A3 COL4A4 COL4A5 COQ2 COQ6 COQ8B CRB2 CUBN DLC1 EMP2 FAT1 GAPVD1 GON7 INF2 ITGA3 ITGB4 ITSN1 ITSN2 KANK1 KANK2 KANK4 KIRREL1 LAGE3 LAMA5 LAMB2 LMX1B MAGI2 MYO1E NPHS1 NPHS2 NUP107 NUP133 NUP205 NUP85 NUP93 OSGEP PAX2 PDSS2 PLCE1 PODXL PTPRO SCARB2 SGPL1 SMARCAL1 TP53RK TPRKB TRPC6 TTC21B WDR4 WDR73 WT1 XPO5 YRDC ZMPSTE24
Column: 41598_2021_91520_MOESM1_ESM.docx-2-Supplementary_Table_3_List_of_64_genes_associated_with_FSGS_SRNS_used_for_whole_exome_sequencing_in_this_study
Caption: Pathogenic mutations identified in patients with genetic FSGS (patient numbers **1**)  Supplementary Information

Paper: PMC8187362
